Paper: PMC11184408 (part 2 of 2)
Gene lists read by software from the paper's tables and supplementary files (Rummagene). Names were converted to human gene symbols, whatever the organism studied; row order is not kept.

Column: mmc4.xlsx-Sheet5-Unnamed_7
Genes (1685): MT2A EZR PDE4DIP YIPF3 RPL21 TPST2 GSTM1 CD58 MRPL13 TESPA1 TSC22D3 CRTAP TEDC1 AP1M1 SNRPE LPXN STAM GRB2 NUB1 COMMD4 LGALS1 PCMT1 EML4 FYB1 NCR3 H4C3 CD52 GTF3C6 PGAM1 FANCG RALY RPA1 IL6ST SLFN5 POLD1 WDR83OS PIN1 COX6C BIRC3 UBE2V1 ARHGEF1 SAE1 LTB DDIT4 CALM3 PELI1 PRNP VPS25 MRPL23 NAMPT KIF15 HINT2 SUMO1 STIP1 EIF2S3 ALDH16A1 PARPBP PPP2R5C PTPRCAP SFPQ ARHGDIB SPCS2 ANP32B COPS3 AP2M1 H2AZ2 HPSE PSMD6 EEF1E1 ITM2C PCED1B RPL18 DYNLL1 IFI16 HERC6 SMAP2 ZNF706 EEF1A1 SUPT16H SHKBP1 H2AC11 EEF1G TACC3 FANCI TMEM123 MT-CO3 HNRNPK MPDU1 MYCBP RPS2 HAUS4 REEP4 TNFAIP3 NAA50 WDR54 SRA1 GLIPR1 DDB2 NSD3 CD2 ELOVL1 ARHGAP30 MYD88 NDUFS5 PDCL3 DTX3L BBLN CTSH CXCR4 TPP1 HNRNPUL1 SMC3 MYC H2AC13 VDAC3 H2AC12 FOXM1 HLA-B KNSTRN HSD17B10 ITGB2 RRM2 FAM110A ZFP36L2 PTMA SRSF10 PAK2 MT1X CENPL RPL5 H2AZ1 SH3BP5 CEBPZ PA2G4 CCND2 ARHGAP15 RPL38 GNAI2 COX17 HNRNPU RPL10 DYNLRB1 HNRNPD BOLA3 MZT2A CEP128 MRPL51 MED30 TRAT1 ACTR1A DLGAP5 PTTG1 TIPRL SLC25A3 NDUFA2 OXCT1 SF3B4 ATOX1 EIF5A MAD2L2 ADH5 UQCRH SH3GLB1 CHCHD1 DHFR RPS3A TTF2 HSPA8 TIMM8B NUCKS1 THOC7 SOCS3 SLC25A5 DCK SH3KBP1 ANXA2 BID LGALS9 CCL5 SNRPD1 STX11 SESN3 TMEM167A RPL12 PHACTR2 HSPA1A UBE2A EIF4G2 UBE2D2 HLA-E TCP1 SYNE1 APOBEC3C C21orf58 PTPN7 DPP3 PSMB3 CD247 HLA-DRA EIF4H YWHAQ ATP5PB MCM5 HAUS1 MYL6 CCDC124 SEC11C ZFP36L1 GIMAP4 RGS1 TK1 H2AC20 ZC3HAV1 ENSA PSMA6 SNRNP40 SAMD9 ZCRB1 CCT3 CD3D SRP14 PSMD4 DYNLT2B TIMM17A RPS13 MIEN1 MIS18BP1 HELLS DDX11 SACK1D RILPL2 ATP5MF NME1 SMARCB1 RRP7A LYPLA1 FLII PARK7 SERP1 PLK4 GBP2 DUSP16 FSCN1 NEIL3 SOD1 MT-CO1 HIRIP3 TUBA4A TPX2 BCL2L12 RBMX HMGA1 FAM111A PSMD7 NAP1L1 AHCY RNASEH2C INO80E WDR76 PIM2 HAUS2 SNRPG HMGN2 TYMP SUCLG1 ADSL TMBIM6 RAC1 AQP3 EIF3L SNX6 CD28 LRRC59 RPS27 AHSA1 TADA3 NASP WARS1 RAB5C NDUFB3 IFI27L1 MAPRE1 UQCRFS1 PCNA PRKD2 NUTF2 ATP6V1F PABPC4 ELOVL5 DBNL MRPS34 HLA-DMA TMEM183A STING1 LGALS3 NECAP2 LEPROTL1 SDF2L1 FAS ADAM8 CCT7 BUB3 PSMD8 SLC25A11 CAPG PTPRC RPL10A ANXA1 COPS9 HMMR NUDT5 ITGB3BP MX1 GBP5 ATP5IF1 RASAL3 KIAA0040 SPATS2L HLA-DQB1 BLVRA COPZ1 ACSL4 SSR4 ILF3 KPNB1 HNRNPAB DUSP4 RPL26L1 NRM PSMD11 MRPL17 TIMELESS TM9SF2 DDX60L RNF167 HSPE1 IRF7 APOBEC3G NDUFC2 HDAC1 CRIP1 RPS27A PSMC1 ISG15 LMAN2 POLR2H ARPC1B R3HDM4 NARF NDUFAB1 EZH2 MRPS15 TIPIN NDUFS8 PSMD2 CAPZB LSR ADGRE5 CEP55 ADTRP RER1 RPL39L DPM2 DCXR PSMC2 SSRP1 COPE HLA-DRB5 MAP2K3 ERI1 TOX CD63 ETS1 FCRL3 PARP9 CDCA3 RPL26 NUP37 FABP5 PPM1G RSL1D1 GZMH MYCBP2 NDUFB9 MYO1G BUD31 DNAJC1 RPL22 PRR13 DONSON SPTBN1 CBR3 UBR7 ZYX XRCC5 MX2 VBP1 CTLA4 GNG2 IFI6 EIF4A3 CTSA NUP85 H3-3B MRPL37 BTG3 USP10 MTA2 PLSCR1 LRR1 S100A11 ANLN FBXO5 ICOS DPY30 NFKBIA DEF6 YWHAZ MELK ANXA6 JAK1 MRPL27 NDUFS3 HLA-C RBCK1 WDR1 TMEM258 DERL1 GPSM3 NFKBIZ ANAPC11 FDFT1 DNAJB11 OIP5 ANAPC15 DSN1 STIL SIT1 TEX30 MRPS6 RBBP4 FIBP SOD2 BACC1 CACYBP ADRM1 ADAM10 BIRC5 PNPT1 NPDC1 ATP6V0B SF3A2 CD70 TRA2B RAB11FIP1 CTNNAL1 SNRPA ZBP1 UBA1 TNFRSF18 PSMB9 GLRX5 GADD45A GPSM2 RGS16 HSPA5 CYCS SPDL1 RHOA COX5A ATP5F1A STAT1 CALM2 SAMD3 SHFL NOP10 DGCR6L GBP1 PIK3IP1 CDC42EP3 UBE2L6 SEC11A UBE2C HIGD1A CD47 IFITM2 SELENOK SUGT1 ARPP19 RAB29 PFDN4 RPL36A CENPE SGO2 NABP2 DCTN2 SLTM SNRPA1 STT3B POLR2G WAS PRDX2 TRIM14 TSEN54 PMAIP1 STK17A GCHFR RFC2 ATP5PF KIF23 DHX15 CMC2 PPP1CC HTATIP2 SRSF9 TARS1 NEK2 KLF2 PIK3R5 MAL IL2RB RTCA RPL39 PFN1 CARD16 TUBG1 LY6E H3C2 FDPS RPS23 DHRS7 SATB1 VAMP5 CASP8 SUB1 COX8A ISG20 PKM MCL1 MGST3 HERPUD1 CISH DNAJA1 TUFM ELF1 PMVK PRKDC VCP CDC123 RPL7 RPS4X UTS2 BAK1 PSMC6 DTYMK MAP1LC3B GPR171 EIF2S2 RPL17 RAB8A HJURP CCL4 MRPS24 RUVBL2 RGS10 IKZF1 ALOX5AP HLA-A VIM SHCBP1 ADI1 EMC6 TMEM50A RPL9 GLIPR2 IFNGR2 SSBP4 CLTB ARF1 CCR7 CDKN2A MCUR1 SAMD9L ARPC5 ATP5MC3 UHRF1 NDUFB6 CORO1B RPS5 ARPC3 CNP C1D PYHIN1 FN3KRP HMGB1 GPAA1 RAD51AP1 EIF3E TPGS2 HSBP1 NDUFA7 EMC7 INCENP YWHAH MANF DEPDC1 PAXX MAP4K1 MCM7 SELENOT CCNDBP1 COX6A1 HOPX SGO1 TPT1 SARNP PSMB7 CKS2 TRIP13 SIRPG NR3C1 NUDT21 SRP9 AK2 CIAO2A RAB1B KIF2C TUBA1B PRDX3 CDCA5 ARF5 BUB1 OAS3 GMPS SLIRP ACTN4 SIVA1 CTSL UPP1 TOP2A ITGB1 NICOL1 RACGAP1 IL7R ATP5MC2 DRAP1 UBE2I CD6 STN1 IDH2 UBXN11 YARS1 KIF14 TRMT112 SELL BEX3 HSH2D CD4 HSP90AA1 H3C8 PPP1R12A CENPH TLK1 NCKAP1L MRPS16 NCAPH2 CTSW NAA10 NDUFA12 COTL1 GNAI3 HNRNPC PARP12 HADHA NAPA NDUFA9 NHERF1 H3-3A CTSS SPC24 LDHA SNRPB PLP2 IMPDH2 CDCA7 TAF15 UGP2 ORC6 RPS6 RAD21 CCM2 POLD4 TOMM5 HIF1A KIF5B VPS29 UBALD2 RPS14 POLR2K PSMA3 CHST12 FNBP1 DYNLT1 MTX1 SEC13 RFC5 RABGAP1L SPCS3 GTF2A2 BARD1 DYNC1LI1 OASL RPL8 MAD1L1 CLIC3 BCL2 NDUFB4 IFI35 HEBP2 NDUFB7 CMTM6 ACTL6A ATG3 PCLAF CCNA2 HIKESHI PARP10 ELOC SF3B2 TNFRSF14 MSN CBLB PSMA4 CENPU SERBP1 CENPF LSP1 ABLIM1 EIF6 FEN1 STMN1 KLRG1 PHF5A RPL37 C12orf75 MKI67 PRPSAP1 RPL36 RTRAF UQCC2 PLSCR3 PAFAH1B3 GAPDH TUBA1A POLR2E SQSTM1 KIF4A CTSC RAB11A ERH KIFC1 MRPL22 CCT5 PPIH BRCA1 HLA-DPB1 CCDC167 CENPP CDCA4 BEX2 POC1A RPA2 GSTO1 SLC40A1 LAIR2 GABARAPL2 CYB5B MAT2B U2AF1 PBK CCDC18 CST7 PIM3 RPS12 SARAF SELPLG PNRC1 RMI2 EMP3 SZRD1 CDK4 HLA-DQA1 SPAG5 MVP USP48 PDIA6 USP14 TRAFD1 SNX9 SLC43A3 IFNGR1 UBL3 SET PSMB2 PSMB6 NDUFB10 TXNDC12 GNG5 SQOR UQCRQ LEF1 ADA ZBTB32 TNFSF13B CHAF1A RAP1A PGLS POLD3 RFTN1 SEC61G TERF2IP AIFM1 LAMTOR2 GTSE1 YIF1B ANXA5 IKZF2 CIT PSME2 NCAPG2 CD55 HAUS3 ACAT2 RAC2 FLOT2 GMNN PLAAT4 IFIT1 PPP6C SF3B3 APOL6 NDUFA13 RABIF ATP5F1B KIF20A MPST TMEM160 MCM2 MGST2 NEFL SUSD3 TXNDC17 CRIP2 MND1 ITGA6 HSPD1 LCK SURF4 CTCF CDCA8 ASF1B ITK POP4 IFI44 RPSA ANP32A ANXA11 ANP32E EEF2 MT1F HCST MT-CYB TPR CDCA7L H1-3 KIF18A CIAO2B RAN RPL13A CLDND1 TMSB10 AURKA H2AC4 RABL6 TRANK1 CMPK2 HMGXB4 RAD23A RPS6KA1 PSMD1 IAH1 KIF20B ARHGDIA PSMB1 YWHAB CDCA2 SNU13 HMOX2 SAT1 PSMG2 MPC2 H1-4 NDUFB11 ID2 DDX60 ESCO2 MRPL12 CALCOCO1 CIMAP1B ATP5MG ECT2 DCTPP1 ACTB PDE4D CYRIB RGL4 RPS3 CHMP5 SPPL2A DNPH1 CALR SNRPD3 H2AX RORA UBE2T CD320 MAGOH EWSR1 NACA MCM4 AKIP1 MT-ND2 FOXP3 LIMD2 WIPF1 PDCD1 GBP4 MCUB RPL14 LAMTOR5 RPL18A CYBA WASHC3 SYNE2 TRNAU1AP PTGER2 PKMYT1 SSR3 STOM H2BC9 RPS21 TMSB4X EIF4E2 BHLHE40 ITGA4 RPS16 CISD2 COXFA4 CDKN1A PPP1R18 CD82 PSMA7 LAT FH ZNRD2 MT-ND5 TIMM23 DNMT1 NONO HSP90AB1 CDKN1B PSMC3 LSM5 PSMD3 PSMC5 NPM1 IL2RA JUN SNRNP25 COX7A2 TXN ETV7 CCR6 SND1 RPL32 H2AJ TPM3 REEP5 FKBP11 CAP1 SEC61B NFYC RHOG CDKN2C NCAPH MAD2L1 TRADD MCM10 POU2F2 EFHD2 FKBP2 RBBP7 RPS25 RFC4 PHF11 BIN2 SAC3D1 PLAC8 ENO1 RPL6 ARL6IP6 ARL6IP1 ATP1B3 IQGAP1 NMI CD40LG ABI1 SRP19 TNFRSF4 ICAM3 CCDC34 HDIP1 IFI27L2 MTCH2 TTK POMP ATAD5 PSAT1 RBM8A RANBP1 PRC1 S100A6 EIF2AK2 IL4R CSTB BRCA2 TALDO1 RPS8 FAM111B HNRNPA3 MTHFD2 FANCD2 TWF2 SPINT2 TKT COA3 NOP53 DUT FXYD1 SH3YL1 KDELR1 RECQL CEP78 PSMB8 ACTR3 RPS4Y1 H3C3 CDKN3 RSAD2 CYSLTR1 PSMA2 MT-ND1 DEPDC1B CPNE2 HIGD2A NANS RAB27A THOP1 ARID5B H1-5 SLCO4A1 TMPO IFT25 PSMD13 RBM17 PRELID1 TUBB4B FKBP1A SHMT2 PPIA CAPN2 MT1E STK4 HNRNPLL UQCRC1 IFIH1 TRIM22 VMA21 SMCHD1 SRSF3 PNKD RPS18 EPB41 CISD3 ZAP70 PDLIM7 YBX1 DNAJC9 SF3B6 PAICS IL16 LRP10 SOCS2 RUVBL1 NDUFS6 DDX39A ACP1 CD27 PARP8 RRM1 CCDC50 HDGF EVI2B CALM1 CCT4 TTC39C COX20 CHCHD5 PDE4B PYCARD DCTN3 PDAP1 CDC6 GINS2 ITGB7 EXOSC8 TSPAN5 MATK GLRX3 RPLP0 DENND2D TMUB1 FANK1 CLTA PDE3B PYM1 BLOC1S1 NDUFA6 TNIP1 SLA NSD2 MLH1 NDUFB2 PSMB10 E2F2 GLUL SDHA CORO1A SKAP1 ABRACL HAPLN3 MORC3 PCK2 RPS15 TUBB MRPL28 GPR183 PHF19 PSMC4 RAB5IF RPL35A GMFG ASPM POLR3K TCF7 MZT1 NUDT1 IFIT3 PABPC1 ADAR MACROH2A1 ROMO1 TIMP1 APBB1IP IFI44L PAG1 PUF60 UBE2S C11orf98 ABTB1 KGD4 CCT2 CBX3 RABAC1 PCSK7 PTGES3 ZBTB38 ELAVL1 CSK SVBP CASP1 ATP5F1C TBCB GUSB SKA1 UCHL5 CCNF RPS27L SPOCK2 TBC1D4 JAKMIP1 HMGB3 RHBDD2 CBX5 VRK1 LYAR SAMHD1 CLPP TMX1 NCAPG YEATS4 GZMA SPC25 LTA ETHE1 DEK XAF1 MRPL41 CCDC69 DNAJC8 NUSAP1 AP2S1 GSTP1 KIF11 GALM ELP6 HP1BP3 SHISA5 IL32 OAZ1 COX6B1 NUDCD2 CCT6A SH3BGRL3 RPLP1 ARHGAP11A PTBP1 TMEM106C HAT1 MIS18A DBI CPSF6 CD99 NDUFC1 LIMS1 LCP1 ZWINT IL2RG TMEM59 NDUFB8 ILK S100A10 S1PR4 THEM4 RNASEH2A XBP1 CD59 TUBA1C PPIB KPNA2 RHOF EEF1B2 DTL REXO2 EPSTI1 EBP UBC MDH1 HMGN1 LRRFIP1 RPL29 PRIM2 MRPL54 MCM6 TAGLN2 TNFRSF25 PARP1 RTN3 TPM4 UBE2B SRSF7 TC2N ETFA PXMP2 PRR11 CMTM8 PSME1 ERAL1 PPM1K COX7B NCF4 UFD1 BAZ1B TMOD3 SP100 ADK SYNCRIP WASF2 MDH2 SH2D2A CHMP2A MRPL16 HCLS1 PSMA1 SHMT1 UBE2N AGTRAP TIGIT CAST CREM TECR TPGS1 MT-CO2 VAMP8 VASP RNF213 RTKN2 ILF2 POLA2 GGH KLRB1 ALDOA POLR2J TOB1 MICB NDC80 JPT1 LIG1 CHCHD2 SNX20 CKS1B LBH ERN1 EIF3I CCNB1 F5 CDKN2D SFT2D1 AKR1A1 ATP6V0D1 RPS15A TCF19 TBCA CKAP2 TMIGD2 NDUFAF3 TXK HAUS8 EIF2S1 CENPK DECR1 HNRNPA2B1 SLC44A2 NT5C SRGN COX5B NDUFS2 RPL30 POLR1D MRPL47 PSMA5 ITM2A VDAC1 THOC3 SNRPF FXYD5 NOP58 CENPM IFITM1 TRAPPC1 KLF3 RPS28 USP15 CCT8 HNRNPM CNN2 DBF4 IKBKE MMADHC SP110 CMTM3 SRSF4 PFKL PTGER4 RPL4 LMNB1 SCAND1 SKA3 VDAC2 LGALS3BP TROAP PLGRKT TRAM1 VCF1 ACAA2 ACYP1 TNFSF10 RHEB GLRX HNRNPR HLA-DPA1 LSM4 PRF1 DIAPH3 SNX10 AURKB APOBEC3H DCP2 GATA3 WSB1 HERC5 TAP1 MAF MYBL2 EMC9 TGFBR2 RBPJ PSMG1 ENY2 LBR RNPS1 CENPN MYL12B TOPBP1 RAD51C IL10RA POP7 B2M MXD4 DOK2 TIMM10 SP140 H1-2 SLBP CDC45 MAGOHB SNRPC PRKX HADH CBR1 RPL19 PFDN2 HMGB2 CLSPN CD38 S100A4 CCNB2 BATF PRDX1 RPL11 LAG3 MRPL10 YWHAE CDK2AP2 CDC20 CKLF HLA-F ENTPD1 GYG1 MRPL18 MRPL14 GZMM MPG DUSP2 SRSF2 EIF4B FLOT1 PCNT GTF3C5 MRPL11 SUMO2 SMS NDUFS7 OSTF1 MEA1 MYO1F KDSR TFDP1 NIBAN1 TPRKB CSNK2B ARID5A ARPC4 CHST11 FXYD7 TACC1 CD74 CHD4 RPLP2 KLF6 NDUFB1 SASH3 UQCR10 RPL41 ACP5 CCNE2 STAT4 MRPL52 JUNB BANF1 UCK2 EIF3A ETFB DESI1 BST2 HPRT1 RNF126 UBB IER3IP1 CHEK2 CYC1 MCM3 CENPW BRK1 RNF181 UBA2 GYPC ARMH1 TENT5C TXN2 LAPTM5 ARPC2 RNASEH2B NCAPD2 TMEM109 CKAP2L NAA38 UCP2 SOCS1 APMAP LSM3 GHITM MICOS10 FBL TNFRSF1B ARRB2 RPA3 HSP90B1 RCSD1 CTSB SEM1 SMC2 H2AC16 GSDMD UBL5 FCMR OPTN FERMT3 TYMS MYL6B RIOK3 PTRHD1 CENPA PSAP GET3 RPL13 CD53 PARP14 AURKAIP1 RBBP8 NCOR2 ACTG1 CARHSP1 MED8 TXNIP GPI ANKRD39 SKA2 ELOB NUDC CLEC2B RNF214 PGK1 UBE2L3 TOP1 IRF1 RPS9 TLE5 SMC1A CFL1 PSMD9 SERF2 TNFSF8 EVL TPI1 PPIF PAQR4 LSM2 CHEK1 PDCD5 PBXIP1 IL12RB2 ACAT1 EMB CD96 PPP1CA GUK1 CDT1 LAP3 CD79B SH2D1A SRRT RBM42 PRDM1 RNF10 ACOT7 SSNA1 TAPBP SLX9 NKG7 DCPS NDUFV2 NSG1 PPA1 STOML2 PPP5C PLK1 CLIC1 PLEC TIFA ATAD2 DYNC2I2 DNAJC15 XRCC6 KIF22 USP1 GIMAP1 PPP4C MTHFD1 HINT1 NDUFA11 RPL34 RPL3 FLNA PPP2CA ITGB1BP1 HNRNPF ICAM2 MRPS18C KNL1 NUF2 TBC1D10C CIP2A NCAPD3 C1orf162 TRAF3IP3 LMNA HYCC1 MXD3 OAS1 CXCR3 HLA-DRB1 SNX5 CENPX RBX1 GABARAP ARPC5L ARHGAP9 GGCT USP18 CD7 ATP5F1E GZMK P4HB CKAP5 TSHZ2 SH3BGRL ZDHHC12 SLC1A5 HPGD CD48 CXCR6 AHNAK MTFR2 ZWILCH H2AC14 BAX OAS2 CDK1 PSMD14 CDC25B PARVB MRPS11 CASP4 SMC4

Column: mmc5.xlsx-Figure_3_gene_lists-Proinflammatory; mmc5.xlsx-Figure_4_gene_lists-Proinflammatory
Genes (13): CCL22 CCL2 CCL4 CCL13 TNF CCL7 CSF2 CCL17 CCL3 CCL8 IL1A IL1B CCL5

Column: mmc5.xlsx-Figure_3_gene_lists-HLA_genes
Genes (16): HLA-DPB1 HLA-F HLA-DQA1 HLA-DRB1 HLA-DQB2 HLA-B HLA-DQB1 HLA-E HLA-DRB5 HLA-C HLA-DMA HLA-DPA1 HLA-DQA2 HLA-DMB HLA-A HLA-DRA

Column: mmc5.xlsx-Figure_3_gene_lists-Immune_checkpoint
Genes (10): CD274 NECTIN2 LGALS9 CD47 VSIR PDCD1LG2 CD86 CD80 VSIG4 MIF

Column: mmc5.xlsx-Figure_4_gene_lists-Tumor_reactivity
Genes (9): ITGAE TNFRSF4 MKI67 PDCD1 HAVCR2 ENTPD1 TNFRSF9 LAG3 CXCL13

Column: mmc5.xlsx-Figure_4_gene_lists-Co-stimulatory
Genes (11): LGALS1 CD27 CD40LG ICOS CD28 TNFRSF14 TNFRSF4 IGFLR1 LGALS9 TNFRSF9 TNFRSF18

Column: mmc5.xlsx-Figure_4_gene_lists-HLA_genes
Genes (5): HLA-E HLA-G HLA-A HLA-C HLA-F

Column: mmc5.xlsx-Figure_4_gene_lists-Immune_checkpoint
Genes (11): TIGIT PDCD1 ITGAE TOX CTLA4 LAYN CD244 CD160 LAG3 ENTPD1 HAVCR2

Column: mmc5.xlsx-Figure_4_gene_lists-CD8_exhaustion_Guo_et_al
Genes (81): PTTG1 COTL1 HAVCR2 DYNLL1 CD38 KRT81 PRDX5 ANXA5 TIGIT GALM TOX PARK7 TNIP3 CDK2AP2 CXCL13 TNFRSF9 KRT86 FABP5 DDIT4 CD7 ITM2A ITGAE IDH2 FASLG FKBP1A DNPH1 LAYN SNAP47 SARDH TNFRSF18 ISG15 SNRPB ATP6V1C2 LAG3 UBE2L6 RANBP1 RBPJ PHLDA1 IFI35 RAB27A SIRPG TNFRSF1B SAMSN1 PDCD1 PSMB3 COX5A CTLA4 IFNG BST2 MYO7A HMGN1 CKS2 PDIA6 VCAM1 CCL3 TPI1 ENTPD1 CCND2 HLA-DRA GPR25 GZMB CD82 STMN1 DUSP4 NDFIP2 RGS2 PSMC3 RGS1 SYNGR2 CTSD CD63 HLA-DRB5 SIT1 IGFLR1 PSMD4 CD27 ACP5 PRDX3 PSMD8 CXCR6 APOBEC3C

Column: mmc5.xlsx-Figure_4_gene_lists-Proliferation_Li_et_al
Genes (22): MCM5 FOXM1 E2F1 MKI67 MCM4 CCNE1 BUB1 PCNA FEN1 MYBL2 DEK MCM3 CCND1 PLK1 TOP2A ZWINT AURKA MCM6 HMGB2 MCM2 H2AZ1 TYMS

Column: mmc5.xlsx-Figure_4_gene_lists-CD8_cytotoxic_Zheng_et_al
Genes (37): EMP3 SPON2 BIN2 FCRL6 C1orf21 ARL4C PRF1 TGFBR3 CST7 PLAC8 SAMD3 RIPOR2 CX3CR1 TYROBP CD300A GZMH S1PR5 CCND3 FGR SORL1 NKG7 FCGR3A STK38 EFHD2 KLRK1 KLRD1 FGFBP2 PLEK S1PR1 GNLY C1orf162 KLRG1 CTSW GZMA GZMB KLRF1 IFNG

Column: mmc5.xlsx-Figure_S2_gene_lists-Epithelial-like
Genes (14): KRT6A KRT6B KRT16 KRT18 KRT15 KRT8 KRTCAP3 KRT14 KRT5 SFN KRT6C KRT17 KRT19 EPCAM

Column: mmc5.xlsx-OiTE_signature-OiTE_genes
Genes (19): TYMS PCLAF RRM2 TUBA1B H2AZ1 H4C3 GNLY TUBB GAPDH ACTG1 ACTB CD38 STMN1 MCM7 SELL TUBB4B GZMB PSME2 MKI67
